Source: Rummagene, which extracts columns of genes from supplementary tables. Genes are given as human symbols even where the study used another organism, and not in the table's order.

Genes (5): C2, C3, C4A, C5, PSMD1
Column: microorganisms-11-02615.nxml--Soil
Caption: The low organic carbon contents (<6%), the thickness of the horizons (**Table 1**)  Physical and chemical characteristics of the soils that were used as substratesS1C1C2C3S2C4C5

Paper: PMC10672799
